Source: Rummagene, which extracts columns of genes from supplementary tables. Genes are given as human symbols even where the study used another organism, and not in the table's order.

Genes (1711): EGLN3 CXCR4 CERK DUSP22 RGS16 ITGA6 MEX3B SGCB SMARCAL1 RAB1A SBNO1 PBX3 ANO4 PTPN14 HRH1 BCL9L PLOD1 KIAA1549 CCDC82 UBE4B SDC3 EML6 CAP2 GNB2 ADAM17 JUND KIF3C LRP10 ITGA3 RARA COL1A1 TSPYL4 NOX4 MOXD1 AKAP6 GPAM FSTL3 DNAJB1 CBFA2T2 KDELR2 RABGEF1 CCNG2 KLHL25 TRUB2 TGFB1 RELA RABAC1 TPM1 ARHGEF18 HIC1 SGPL1 KDM2A PDPR H3C1 SMG6 SORL1 NFIC GXYLT2 PDE4D ADAM10 BTBD2 UBAP1 MAP1LC3B MRPL18 YY1 GPT2 VDR HSPBP1 NACC1 ITGA1 NEDD9 ARCN1 ANP32A AP2A1 SMOC1 SGCA AGPAT3 YWHAB FBXL16 SH3GLB1 S1PR2 CHD9 SHROOM4 NCDN RHCG EEIG1 RGMA TNK2 BNIP3 NFIA RNF41 IRF2BPL EGLN1 CTIF MFAP3L CHP1 SAT1 PPFIA4 GTPBP3 IER2 FMNL3 ZNF853 PPP3R1 VAPB SBF1 STARD13 MIMS1 PTPN21 PDK3 PARVG GAL3ST4 AKAP12 NAA60 BOC SVEP1 APOL4 RNF187 ADAR PFKL HIP1 PTBP1 RNF168 ADAMTS3 APP FAAP100 PKP1 NT5DC2 APLF CALCOCO1 MT2A ZDHHC1 FLII H1-0 RNF44 SLC22A17 PPP6R1 ENO2 TOP1 RNF11 ZCCHC24 C1QTNF3 CHMP1A PTPRR MFNG RELB TEAD1 PLEKHG1 MLLT1 RAB5B SZRD1 RTN4 CCDC32 MSX1 NPS MEX3D CEP162 STK38L KANK2 PRUNE2 CDC42SE1 CHTF8 TANC1 SKIL VASH1 ALKBH5 BTBD19 SFXN3 S100A11 CFAP44 KCNJ15 TIPE1 DBI KLHL7 KATNIP RBM38 FIBIN CNIH2 DEGS1 TRIM47 DISP1 FAU PMEPA1 CEP19 VPS39 NR2F6 GPC1 ID3 SUPT5H RALBP1 TMEM65 SAP30L ARF1 LEFTY2 RAB22A KANK1 EDC3 CRKL POLR2K RAP2B TFG H2AZ2 MAP4 LAMA1 ZNF821 ZNF611 PLXNA4 COL12A1 NAB2 CCDC50 KRAS ARSL ADAMTS1 ADAT1 ZNF664 BSDC1 HES6 APOL2 GABARAP SSH2 COQ4 PRR11 ZNF436 SAMD14 ETV6 FBRS PARD6A DIPK1C KDM7A MAML2 RAB31 AGAP3 COL7A1 KIAA0040 USP11 NPLOC4 F13A1 ATP7A CCDC159 RNMT SALL1 SESN3 MAF1 MXRA7 FST CHD5 GORASP1 UBP1 BMF ZNF460 LIX1L CAMK1D GTF3C4 XYLT1 ADGRG6 COL9A3 GSN EIF4EBP2 ZER1 COMP VEGFB H1-2 RNF10 C7orf25 STEAP4 CNOT12 PPP2R3A ZDHHC20 ITGB1 PALM BICRAL SPICE1 TMEM167A LAMB1 MVB12B GSTO1 TRAF3 LIMA1 IST1 MDGA1 MAPKAP1 SLAIN2 ZDHHC23 PFN2 MTURN WDR47 HARBI1 OLIG2 LSM7 FYTTD1 ZNF521 PRDX1 TOP2B PTGIS RAB3D UBA7 ID1 CSRP2 NACC2 UBE2R2 MAGED1 JAM2 PLLP BSG GTF2F2 SLC4A8 C14orf132 PALLD PACS1 ZC3HAV1L STAMBP RFXANK MGP NUPR1 STX4 H6PD H1-5 ZNF771 ZNF805 C3orf70 GPI KDM3B ABLIM1 HTRA1 AGO2 UBB C5orf46 BCAT1 CDC42EP1 MED15 ADGRE5 TTLL12 DOCK7 COL6A3 NARF AMIGO2 TULP4 SLC6A6 RUBCNL VGLL4 CDK8 CASTOR2 EDN1 PPP1R3B FN1 RUNX1T1 GPRC5C CBR1 FGF12 RGS8 AFAP1 PDE4A NUMA1 GABARAPL2 CLIC4 LSAMP SPATS2L TMED10 CSGALNACT1 RUNX1 RAB3IP CABIN1 SEC24D CHMP4B SAMTOR MRC2 TRIM4 GNA12 MMP15 AGO4 XRCC1 ATXN7L3B KLHL24 MCRIP1 STK17B MSL2 H4C8 VAMP3 FSCN1 C9orf78 ZBTB34 FABP9 SWAP70 PDZRN3 SLC9A1 PRRX1 BBLN DMWD FAM120AOS ID2 NUB1 PPP1R14C HCN2 SMARCA4 BCOR RAC1 CREB3L2 LOXL1 TCF4 C1GALT1C1 NDST1 CBX5 C1orf56 SNX3 BMPR1B TRIB2 TPGS1 CAMK1G COL22A1 MMACHC SMIM32 RAB5A MRFAP1 SOX5 PDK1 DHRS7 TMEM164 MAP3K4 GATAD2A GIT1 AGGF1 PHGDH VMP1 PXK PPP1R3G H3C11 TAF7 DPP3 LMLN SLC25A45 HNRNPA0 WIPF1 MAP9 ALDH18A1 STK24 RFLNB UBQLN1 PLPBP HK1 MYO9B ADARB1 RASSF2 HBP1 TMEM233 TXN2 PLCB3 FAM89B ARHGEF40 TENM3 JRKL FHL3 SPRED2 RSBN1 JADE3 NAV1 NFKBIA IRAK1 SEC24A ARID5A MYBL2 HDAC5 LIPG SNX27 HNRNPM WDR82 RASL10B CD59 KARS1 SMAD5 FAM168B ANKRD10 CUL4B CLEC18B SSR1 NRXN2 RHCE SNRPD3 ZKSCAN8 VASP MFAP2 TMEM170B PLPPR2 RC3H2 DPYSL2 MXI1 BRWD3 GOLGA2 SPRING1 TNFAIP6 IGFBP3 MFAP4 LOXL3 KCTD11 CACNA1G SDK2 HMGA2 MAGEF1 RHOB ZNF224 FAM114A1 AKR7L MIMS2 REEP2 SMIM30 SLC27A4 TAF9B STOML1 RPL8 MYORG DRC2 SMAD6 FRMD8 HSPA5 TRIM44 SPECC1 NFE2L2 GID8 LRRC4B SMAD7 ARHGAP6 KLHL21 NCOR2 FNDC3A TNFRSF11B DBN1 IL7R PFKFB3 MMP9 EMILIN1 CMTR2 TUBB3 STAT2 B4GALT2 IGFBP5 LPGAT1 TGFB2 ZNF425 PARP14 ATP13A4 NMB MEFV TGM2 PGM1 MBD3 SOX4 KDR GJA1 OPTN ICE1 ZKSCAN3 FNBP1L EIF4G2 LITAF SERP1 SAR1B SH3RF3 AHCYL1 DTX3L PHTF1 FRZB SEC31A LGR6 ADAM19 XPNPEP3 RAP1GAP FOXO3B PLXNB1 DDX3X ABTB2 TNIP1 S100A6 ZNF428 COL27A1 NTN1 ACOT7 DCAF12 KLHL4 SLC15A1 ZBTB20 DNASE2 PPP1R3C ELF1 SERTAD1 USP35 AKR1A1 ZBTB44 MMD SAMD9 ZEB1 CHST5 SPG21 PAIP2 HES1 ELL2 ACTN1 RAD18 ITGA11 NADK2 ALKBH7 SERINC5 UBE2Q2 PAPOLA OST4 UGP2 SLC35E1 ABCC3 CNOT8 PDAP1 TBC1D5 KCTD3 BTC RNF213 CALD1 RAP1GAP2 IFT140 PLCD3 BNIP3L ZNF770 TBC1D16 TMEM170A GRN ARFGAP3 PTN CXCL8 CCNI KLF13 STMP1 MAF C11orf96 GAB1 CCDC57 FGFRL1 CRYL1 GOLGA5 COL4A2 EFR3B TNS1 FAT1 ARF3 BRD3OS EPB41L1 ZNF223 GPR39 DDIT4 NXPE3 FBXL18 ARL5A MMP14 SNCAIP COLGALT2 RTN3 HDGFL2 GCLM PHF6 ACOX1 SLC2A3 MGLL FAM234A FAM177A1 NIPBL TGIF1 RAVER1 KIAA1191 ZSWIM4 SRP14 PXN SLC29A1 PTPN11 IGSF9B SMAD1 FBXL20 SIPA1L3 BACH2 ITGA2 MLLT11 CDK5RAP2 SOS2 SLC7A5 CRTC1 RIMOC1 SUSD4 LRWD1 ASAP2 PGM2L1 SCAF11 PLAT REEP3 C5orf24 DENND5A NMI MAMLD1 ITGB3 ZNF316 ORAI2 NBEA CYTL1 YLPM1 DGKI PRRC1 GCC2 GALNT2 SNRNP200 OAS1 VHL PKNOX2 PLXNA1 MOB3A HSPA4 CCDC47 NEDD4L LRP3 FLNA POSTN MAP3K14 ARHGEF3 CDC34 NNMT GPR158 CAPZB ARHGEF4 H3C7 BMPR2 REST PGM3 ATP6V1G1 ZNF69 LRRC75B CDH23 DHX33 GPATCH11 RADX NFATC2 CRLS1 HIVEP2 ERF LTBP3 SERPINE2 CNDP2 LOC728392 ATOSB PTPRJ NRP1 RPL15 BTG2 PNPLA8 FOXO3 MAML1 TMEM268 SLC66A3 H4C4 FHL1 ENTPD1 SOX6 CEMIP2 ADM H1-4 JUNB GJC1 ARHGEF37 CHSY1 MAP3K2 PLEKHM3 OTUD5 CD276 SLC47A1 TLR5 TAB2 PKN1 ZKSCAN1 BET1 RNF8 ABL1 JAKMIP2 LOC105379199 SYNE1 MED21 WASF2 RCC2 ZNF362 TRIM38 TMF1 PRKCA UBL7 NPC2 TET1 MPRIP AFF4 ZNF225 PTP4A1 COX4I1 RHBDD2 MRAP2 KIAA0930 LRFN3 POLR2A CCN1 NFIX RAI14 SSH1 YWHAG TFAP2A CA2 PDGFRA CSRNP1 TMEM178B VCPIP1 PAG1 PTPRF ABCD1 ZNF490 LRATD1 TTYH3 DAP EIF4H ERC1 SMIM14 ATP8B2 GAPDH IFFO2 RGS3 PPP4C LRRN1 DSTN YIF1A USP9X LYL1 PTTG1IP NFATC1 ELK3 CARD10 ROCK2 PLOD2 CHURC1 SMARCC1 MRFAP1L1 LRIG3 STAU1 SLC25A23 SMIM13 STX6 WBP1L CERS4 MARCKSL1 TMEM45A PACC1 ARMC9 LRRC59 CBL NCKAP1 PPP4R2 FOSL2 ANGPTL2 RBMS1 VDAC1 NFIL3 ARPIN SECISBP2L SKAP2 NTRK3 NOL7 PCDH19 KLF17 GOSR1 EHD4 PSD3 ANKH ZNF365 SLITRK6 GTF2F1 NCK2 HECW2 MAP3K5 FRMD3 RFTN2 CFAP298 KDM5B UBLCP1 ENO1 TET3 UBA1 IRF2BP2 SPP1 CSF1 GAP43 MMP2 RBBP9 UGDH PNRC1 STC2 ADAMTS7 ST3GAL2 ARPC1B XAF1 SPACA9 ZFP69B VCP BRK1 LYPD1 C1orf21 PPP2CA USP46 COPG1 CSGALNACT2 FAM117B PLEKHB1 ZSCAN5A ERRFI1 JMJD1C SPAG9 GNAS CSRNP2 FKBP8 CIMIP5 TMEM160 ARHGEF6 TENM4 TXNDC15 NIN TRPC7 DIP2B CLASP1 KIFAP3 ITGAV PDXK OXSR1 PAK2 SOX8 CPNE5 ETS2 CNKSR3 H3-5 KDSR CCN2 NEURL3 KLF16 SEZ6 PCDHB2 RAB27B TBC1D8B H3C2 UPF1 ZNF184 MYO10 EGR2 FHIP2B CLIP2 SPCS3 AKR1C1 RAB6A RAB14 ZDHHC9 KHDRBS1 RANBP9 HS3ST1 DPYSL3 KHSRP STOX2 SLC2A1 RGS2 SLC26A2 IL1RAP RAB10 ZMYM2 WBP2 BCL2L11 MAP3K7CL ILDR2 CHRNA9 LRRC15 CCPG1 NOVA2 CALM1 SAMD4B HIVEP1 NINJ1 TM4SF1 PGRMC1 LDLRAD4 SLC35A4 ARID1B MDFI RANBP3L UBE2A AKAP13 BLOC1S2 ERN1 MORF4L2 ISLR DNM1 IGSF3 CEP170B ASPN TRIM2 TFDP2 C3orf80 PRPF40B YPEL5 B4GALT1 MEF2D NIBAN2 PLS3 KCTD20 CHD4 FN3KRP RIPK1 PHLDB1 GNG11 JMY MAP1S THBS1 LIF TRIB1 FARP1 CTNNB1 SEPHS2 ALPK2 BRINP2 TCAF2 MRPL19 SFRP4 RLF IFT22 BHLHE40 SLC35F2 NCS1 EGR1 PTGES3 RBM42 CHST2 APEX1 BLMH GOLM2 SLC24A3 RALB TASP1 VGLL2 TMED9 TRIM62 TTC3 TXLNB ATMIN CLIP3 DCTN1 FABP7 BIRC2 AKIRIN1 APOOL SALL2 ZNF260 GNB1 LRP4 ANXA5 UBR4 RCAN1 FAP SLC15A2 HEATR5A ZC3H6 ZNF468 CAPN12 WDR1 PLEKHH2 TP53INP2 MAP7D1 CAMSAP2 ADAMTS10 GADD45B DUSP19 PML CERKL ARPP21 SIPA1L2 UBTD2 B4GALNT3 P4HA1 CAMKK1 MTMR2 GRAMD4 ST6GAL2 PRRC2B ENC1 KLHL5 ADTRP SOCS6 INSYN2A TLN1 SBK1 PDIA3 CHMP1B FAM199X CRYBG3 SMIM3 SYNC PTPN12 FRMD5 NRP2 EDEM1 WWTR1 CIZ1 SLC25A30 SRM TACC3 JAM3 LIMK1 SARM1 AREL1 YAP1 P4HB RRP1B NR4A1 MCM2 CDH11 ZNF395 SPIN1 FOXS1 PSAT1 HCFC1 PNMA8A ARL2BP SEL1L3 GAB2 WIZ CCDC124 CBX1 ARF4 LEO1 NBR1 TXLNA CCL2 CDH5 BIRC3 HOOK3 IFT38 HDLBP METTL13 HNRNPU POLRMT PNMA1 BEX1 EDDM13 ANGPTL8 PFKFB4 PDHA1 ARID3B TEX9 TOB2 EZR ARMCX2 USP7 LYSMD3 PSMB2 KCNN4 TNR SH3GL1 MXD4 SRI SNAP23 ACTN4 TNFAIP3 PDK2 MRTFA SPHK1 PDCD7 CRY1 NUAK1 TSPAN6 HSPH1 CDK9 BRD4 RTF1 RERG SASH1 MICALL2 SCARB2 PNPO XIAP SRSF8 EVI5 SLC2A8 ZC3H12A SH2B3 KCNMA1 CSTB FOXK2 RAB2A BTF3L4 ZNF358 DVL3 DDX47 TNC PODXL2 ATOX1 SNAP29 SLC4A2 YTHDF2 CAMK4 SOWAHC CBLB EVL LAMC1 BPGM F2R HMCN2 DYNLL1 PITPNA GNG5 TRAF1 KIAA2013 GSG1L PYCR1 TSC22D1 DAPK3 IFNAR1 DIPK1A SYT11 RASAL2 SLCO3A1 ZNHIT1 PDIA5 SPARCL1 RANBP2 RASL11B SH3BP4 OLFM2 ZNF616 FAM217B PCBP1 EPN1 DNAJB4 TIMP4 ATP13A5 NCKAP5 PPP1R9B MGAT4A S100A16 PIK3R2 PRKACA PARP11 TOR3A ZFAND3 CA13 NFIB DYRK3 TRIP11 CALU TLE4 CNP ABAT PTPRB SHARPIN CDK19 GAS6 NLN PRKACB NREP ELAVL3 PTMA YWHAQ ECI2 RFX7 SEMA5B LRP5 UBC ITGA5 ZMYND11 COL6A1 COL4A1 MEGF10 GMIP PLEKHO2 PDLIM5 TGFA GFAP LMTK1 RORA PDE4B ASF1A DSG2 PARP1 NUDT19 GOLPH3L TRIO WNK2 ADAMTS4 ADGRA1 NPTXR RRAGA CRNKL1 TFPI2 MICAL2 ATXN1 GLTP CRYAB MCUB TCP11L2 ACLY MTERF4 MYO1B PURB CYP1B1 SF3B2 BMP1 ITGB5 IQCE BEST3 NCKAP5L RSF1 TANC2 SYNJ2BP PROX1 TMEM50A MYO18B TARS1 PIGQ UBXN4 NCAN PINK1 ADO JARID2 MYO5B AARS1 HIF1A TAGLN2 ELOVL2 RNF19A FABP4 HNRNPUL1 SORT1 USP22 GPA33 IGFBP7 CDC42BPB KIF1B PICALM TCF3 CDKN3 VPS13C CHD6 CMTM3 MMP16 FGFBP3 ZFP36L1 PEPD GJB2 EGFR LEF1 DRC4 PLEC DENR PARVB STK32A FCF1 SS18 ABHD2 LMNB1 GAS2L1 TLN2 LTBP2 TLE3 SORBS1 SH3PXD2A IGF1R TNFRSF12A PLXDC2 TSPAN12 ADAMTS15 STAB1 BBX GOLGA3 SH3BP5 ZC3H13 EFTUD2 GLG1 INPPL1 PLEKHO1 FBN3 A2M KDM5C ZNF264 SPTAN1 ENAH PMP2 TCEAL8 COPA IL17D HTATSF1 BRME1 CHSY3 CDR2L PLAUR SKI UBQLN2 YPEL2 CCDC157 ZNF275 ITPRIP EMP1 ZNF786 PDLIM7 ACOX3 ARLN GUCY1A1 AP5B1 SRPX2 SERPINB8 TFCP2L1 SEC16A PXDN NUDC CDYL GPR153 ITGA4 RFX5 BCR HK2 ALG2 ARL6 CUX1 PLCG1 CCDC6 HAS2 ZC3H4 DBNDD1 LAMB3 OPRD1 KLHL22 HMG20B ALK PLEKHA4 SETD1B PLEKHB2 ETV3 POFUT4 TMEM263 MORN4 ZHX2 RAB11B STEAP3 PROX2 TGFBI COL6A2 SRPX TREH NDP PPARD ULK1 NXPH3 OAS3 PGK1 RTL8C ANGPTL4 ARL4C SPOCK1 IL32 CSNK1D TADA3 CTNNA1 SLC25A37 CASP3 OXTR SLC46A1 GTF2E1 KCTD15 GADD45GIP1 ZNF592 UBL3 UBXN7 DNAJC24 PXDC1 GTF2A1 BCAR3 FGFR3 SH3BGRL3 SEC62 TMCC1 RBMS2 CD83 ATP13A2 CCND1 TALDO1 MEGF8 PPP4R3A DOCK6 ITM2B SAMD9L TRAFD1 ATXN1L ELAVL1 IFI16 EDARADD KDM3A SERPINA3 ANXA2 MYD88 ZC3H7A ARHGEF12 EEF1A2 MEF2C POLD4 SCRG1 PLCB4 FAM168A EDF1 ARHGAP32 RIT1 PRAG1 HAPSTR1 MLEC PPP1R14B LIMS1 IFNAR2 FNDC3B BRD3 ENDOD1 FOXP4 ZBTB33 SELENON ZNF160 CXXC5 PDGFB RRBP1 FTH1 INSYN1 FAM162A IRGQ WNK1 ZMIZ1 RAB7A LDHA LRATD2 ATF6 AGO1 LMCD1 RTL6 DNAL1 TCEAL9 MAP4K4 ATG13 CCM2 CNOT6 DIP2C HYCC1 HMBOX1 TRANK1 NAV2 TRIM28 PLCD1 FAM180A ARPC5 RHOA RO60 ZNF48 PLAAT1 DCTN4 ELN TSHZ3 ALDH5A1 AGO3 APOL3 VCAN TMEM231 SULF2 ILRUN DLGAP4 SLC20A1 PELO RB1CC1 KLF7 SMNDC1 CNIH3 HNRNPUL2 ENOX1 EPB41 CDH2 PTPRZ1 ERBIN RGMB FOS IER5L RTKN2 QKI RNF19B IL6 ANKRD1 INTS1 STRA6 LAMTOR5 PLEKHA7 EDNRB MAN2B1 FGF11 MAP1B SF3A1 ACTB PLEKHM2 ACTG1 OSBPL10 GPR132 NFASC SCAND1 SMG7 ZNF713 WEE1 ING1 WSB1 GAS7 KDM4B FOXP1 LRRC4C ST3GAL4 COL16A1 TERF2IP RAPH1 CCP110 MLXIP SSC5D LARP1 ACTR2 PSMD11 CREBBP ALDOA SNED1 FXYD6 ZDHHC22 EFR3A ZNF579 CDK2AP1 IRAK2 MSN ATXN3 SOX9 ANTXR1 UBE2D4 CD58 TMEM92 FUT8 EPHB3 TIMP1 PGPEP1 FAM20C KIAA1671 SERPINE1 ACVR1 LANCL1 GEM PITX1 ANKRD44 SLC1A3 MARCKS SAMD1 RNF128 POMT2 MAPK6 DDX6 CHST11 USB1 TNS3 TMED8 CRACD AFF3 GNA11 ENKD1 CBFB HP1BP3 CIRSR ASNS DLG1 BNC2 H2AX UBTF CTXN1 KLF10 IDS KDELR1 C3AR1 ZC3H7B CMPK1 GJA3 ZNF766 GOLGB1 CHST3 SPRY1 OLIG1 VWA1 CASP6 CHST6 PALM2AKAP2 FTO NPAS3 CHIC2 UBTD1 VEGFA TCF12 SNX1 PLXND1 H4C5 H1-10 TRAM2 H3C4 SEC23IP SH3KBP1 NES STX17 MYL12B PIPOX EPHX1 TUBB4B UBXN2A RHOBTB1 PPFIBP1 CENPP ADAMTSL1
Column: noab212_suppl_supplementary_table_s14.xlsx-Sheet1-P3_48hr_up_genes
Caption: number of significantly upregulated genes under TGF-β1 stimulation varied substantially between the cell lines (**Supplementary Table 14**)  Click here for additional data file

Genes (267): TFPI2 MORF4L2 MCAM LRRC17 ITGB5 COL5A1 TRIB1 LRRC15 P4HA2 KIAA1755 MLXIP ITGB1 SMURF1 SPARC MAP3K2 MLLT11 GORASP1 ACTN1 CREB3L1 COL1A2 ZNF365 SEMA7A MMP1 FURIN TNIP1 COL6A2 LIMS1 TULP4 IGFBP5 BGN LSP1 IGF2BP1 PHLDB1 MRC2 COL6A3 E2F7 FMNL3 TIMP2 MMP10 MMP14 SH2B3 FNDC3A EIF3I ACLY B4GALT1 ZEB1 HES1 CHSY1 CAMK1D EDNRA FBN1 GLIS3 FRMD4A TCEAL1 PDE4A ANKH CCN1 ABL1 ENPP1 COL6A1 VMP1 SERTAD4 NOL4L PLOD2 MTERF4 PALLD SIGLEC15 NPR3 PCDHGC3 HMGA2 ST6GAL2 SPOCK1 MMP2 TMEM263 CCN2 TCF4 FOXS1 GPR153 LTBP3 ADAMTS10 ADAM19 LRP4 TRPA1 TAGLN2 DUSP4 NOTCH3 AEBP1 ZNF469 PDLIM7 PKNOX2 GRIA3 F2R PMEPA1 MFAP4 SETBP1 JAG1 FGFRL1 XYLT1 SNAI2 P4HA1 UNC13A HMGXB3 SOX4 CHST3 SERPINE2 PDGFA PALM2AKAP2 EMILIN1 PDGFRB EPHB2 PRPF40B CERK KLF7 NREP SKIL RASD2 TNS3 TMSB4X STEAP3 ADAMTS6 NCOR2 GJA1 COL4A1 DNAJB5 AKAP12 LSAMP PPIB EPHB1 RNF144A TBX3 PKP1 POSTN VDR FN1 COL5A2 HYAL2 FIBIN FAT1 HK1 PSMD7 LIPG LIF PSMD2 LDHA FRMD6 SIX3 TPM1 H2AC6 AMIGO2 WNT9A ITGB3 ANXA5 GPR68 WNT5A SRPX RUNX1 AGPS F2RL1 PRG4 ANPEP SAT1 TMED10 VEGFA KCNJ15 LOXL3 ARMCX3 ARL4C MDGA1 WNT7B CCL2 PPP1R9B SPHK1 CALR ABCA1 TGFBR1 MICAL2 TENM3 FSTL3 BHLHE40 ABCA2 MYO10 DACT1 STK38L MSN MXRA5 COL7A1 ANO3 DNM3 ANO6 COL1A1 PLXNA4 ROBO1 LOC728392 PCDHGC5 NCS1 NFATC2 INHBA CREB3L2 ARF1 PODXL LTBP1 SYNE1 ULK1 SMOC1 PLAUR LIMK1 APCDD1L ADTRP CD59 COL22A1 KCNG1 TRIB2 SLITRK6 KIAA1549L GNPNAT1 SHC3 NT5DC2 CD274 TGM2 IL11 TNFAIP6 RP1 HTRA1 CRLF1 ARHGEF40 MXRA7 CMKLR1 TGFB1 DGKI LTBP2 TGFBI COL3A1 PLA2R1 WWTR1 PGF GAS6 ITGA5 SLITRK1 FAP VSTM4 DNAJB1 IL6 MAGED2 TCEAL9 GRB10 PLEKHA1 TIMP1 COL18A1 IGFBP7 SNX22 BEX3 SH3PXD2A SPECC1 RAB31 LRP12 SLC1A3 SNED1 SERPINH1 DCBLD1 NAV1 CEMIP FKBP14 PDGFC UBASH3B MED21 BAALC SERPINE1
Column: noab212_suppl_supplementary_table_s14.xlsx-Sheet1-GG6_48hr_up_genes
Caption: number of significantly upregulated genes under TGF-β1 stimulation varied substantially between the cell lines (**Supplementary Table 14**)  Click here for additional data file

Genes (59): OLFM2 SNCAIP SEL1L3 CEMIP TGFBI ANXA5 TGFA SPARCL1 SYTL4 MFAP4 EGR2 GALNT18 CRACD LIMS1 MMP15 TPM1 WEE1 LRIG3 PRKCA PLAT COL1A1 SNED1 BCOR SDK2 HAS2 MTERF4 VEGFA SAT1 ZEB1 CPNE5 SEZ6L MEGF10 TNS3 ENAH ENC1 IGF1R ZNF365 THBS1 SRPX2 SKIL HMCN2 LDLRAD4 C3orf80 INSYN2A PIPOX CSMD2 HRH1 BHLHE40 SSH1 SIPA1L2 FBN2 PMEPA1 LTBP2 CCN2 ATP7A ANKRD33B RGS16 IGFBP5 LEF1
Column: noab212_suppl_supplementary_table_s14.xlsx-Sheet1-GG16_48hr_up_genes
Caption: number of significantly upregulated genes under TGF-β1 stimulation varied substantially between the cell lines (**Supplementary Table 14**)  Click here for additional data file

Genes (156): GJA1 LSAMP GPR153 ACLY NCS1 SPHK1 FAP COL4A1 FAT1 PDLIM7 CERK VEGFA FMNL3 COL1A1 ACTN1 MYO10 COL7A1 FOXS1 SOX4 LTBP2 CREB3L2 LRRC15 SKIL MTERF4 TNS3 COL6A3 MMP2 PLOD2 LOC728392 SH2B3 PALM2AKAP2 DGKI TNIP1 SH3PXD2A CHST3 PDE4A KLF7 SPECC1 PPP1R9B DNAJB1 SNED1 SPOCK1 ADTRP MRC2 NFATC2 MED21 PKNOX2 LIPG RUNX1 ARF1 XYLT1 SAT1 TIMP1 LDHA MICAL2 TNFAIP6 ITGB1 HMGA2 MLLT11 BHLHE40 TCF4 FNDC3A TRIB2 CD59 STK38L VDR IGFBP7 HK1 FIBIN LRP4 SERPINE1 SLITRK6 HES1 TFPI2 COL6A2 ARL4C POSTN ULK1 ZEB1 ANKH IGFBP5 FN1 COL22A1 SERPINE2 MAP3K2 CCN2 TENM3 AKAP12 TMED10 ADAM19 AMIGO2 CCL2 TGFB1 WWTR1 PLXNA4 ADAMTS10 ANXA5 ST6GAL2 MMP14 MDGA1 NCOR2 SYNE1 F2R LIMK1 LOXL3 SLC1A3 PHLDB1 PRPF40B CCN1 PALLD GORASP1 STEAP3 MLXIP PKP1 PLAUR NAV1 FSTL3 TPM1 COL6A1 ITGA5 ABL1 LIF TULP4 VMP1 TAGLN2 SMOC1 CHSY1 GAS6 ARHGEF40 MSN HTRA1 PMEPA1 NREP RAB31 NT5DC2 LIMS1 SRPX TCEAL9 TGFBI ITGB3 ITGB5 IL6 KCNJ15 TMEM263 MXRA7 ZNF365 LTBP3 FGFRL1 MFAP4 TGM2 MORF4L2 P4HA1 EMILIN1 TRIB1 CAMK1D B4GALT1
Column: noab212_suppl_supplementary_table_s14.xlsx-Sheet1-P3_GG6_common_genes
Caption: number of significantly upregulated genes under TGF-β1 stimulation varied substantially between the cell lines (**Supplementary Table 14**)  Click here for additional data file

Genes (52): ZEB1 TPM1 MFAP4 HAS2 MMP15 HRH1 OLFM2 VEGFA SKIL LRIG3 RGS16 COL1A1 C3orf80 ANXA5 SRPX2 ENC1 TNS3 SSH1 HMCN2 BHLHE40 LIMS1 PRKCA CCN2 SIPA1L2 SAT1 SPARCL1 PLAT IGF1R THBS1 CRACD MTERF4 IGFBP5 BCOR WEE1 PMEPA1 SDK2 INSYN2A PIPOX ATP7A EGR2 TGFBI LDLRAD4 MEGF10 ENAH CPNE5 ZNF365 SEL1L3 LTBP2 LEF1 SNED1 TGFA SNCAIP
Column: noab212_suppl_supplementary_table_s14.xlsx-Sheet1-P3_GG16_common_genes
Caption: number of significantly upregulated genes under TGF-β1 stimulation varied substantially between the cell lines (**Supplementary Table 14**)  Click here for additional data file

Genes (20): CCN2 SAT1 SNED1 VEGFA PMEPA1 ANXA5 LTBP2 MTERF4 IGFBP5 ZNF365 TNS3 CEMIP TGFBI BHLHE40 LIMS1 COL1A1 MFAP4 TPM1 SKIL ZEB1
Column: noab212_suppl_supplementary_table_s14.xlsx-Sheet1-GG6_GG16_common_genes
Caption: number of significantly upregulated genes under TGF-β1 stimulation varied substantially between the cell lines (**Supplementary Table 14**)  Click here for additional data file

Genes (19): MFAP4 SNED1 ZNF365 PMEPA1 TNS3 TGFBI MTERF4 ZEB1 TPM1 COL1A1 VEGFA CCN2 SKIL BHLHE40 LTBP2 IGFBP5 SAT1 ANXA5 LIMS1
Column: noab212_suppl_supplementary_table_s14.xlsx-Sheet1-P3_GG6_GG16_common_genes
Caption: number of significantly upregulated genes under TGF-β1 stimulation varied substantially between the cell lines (**Supplementary Table 14**)  Click here for additional data file

Genes (1634): MOXD1 EFNB2 MKRN3 TRIM6 SERPINA1 RPN2 EYA4 IQCC GPR84 CXCL8 MCAM S100A11 SPRED1 LCTL MTPAP CDC42BPG SLC10A4 SHISAL2A ANXA2 FMOD PSTPIP1 KHNYN PDIA5 SUSD5 PLS3 BMAL2 FES RUFY3 CTSA TBC1D14 SHKBP1 ARHGDIB APOBEC3G ZYX TERF2 PPP1R8 HACD4 PMM2 ATOH8 AARS1 CELSR3 PSPH MGAT4B RAB32 FBLIM1 GPX8 CD40 BCL10 FAM133A DPP4 USP27X TRIM38 PPIA MOV10 SPATS2L CLIC4 EEF1AKMT2 RBBP4 GRWD1 PID1 FAH RAB34 KIF13A MDGA2 ASIC1 SPATA6 HMGA2 KYNU RBP1 CLEC4F CCL20 KDM4B OLIG2 PHLPP1 TXNDC5 LARP4B ZBTB44 STARD10 METTL1 ZDHHC22 RGS22 PRPF38B SH3GLB1 RPP30 PCED1B DRG2 TSPAN31 ST3GAL3 GAPT GMPPB ACBD5 COQ8B CCNY MICOS10 RNF135 HIRIP3 SULF2 BST1 RGS19 RPA2 CSNK1E CKLF ZNF474 CMYA5 GPX6 MAP4K5 NPHP4 ZNF20 TFRC ZNF571 BCAP29 PGK1 RAB42 CAPNS1 IER5 SERPINA5 EFCAB12 AKT2 SUFU VRK3 BSDC1 GLUD1 TFPI ACSS3 CPEB3 ZNF737 EHMT2 LIX1L SPRED2 ETNK2 TXNDC17 GNS AK2 TRMT2B PKN2 SSU72 RAB27A TCEA3 INPP1 LAPTM5 SEPHS2 FCGR2C ATRAID AFAP1L1 TXNDC12 OTP GBF1 KCNIP2 GRIN3A PDZD8 SF3A1 TEAD3 CAMLG SP6 RAP1B CCDC8 SPAG9 VPS51 PKIB MMP24 MR1 FNBP1L TUBGCP2 EFNB1 PSME3IP1 EIF4B SLC30A7 PLEK2 COMMD10 IGFBP3 LPAR6 BTAF1 ZCCHC24 IFI30 MRPS15 DSG2 ZNF473 S100A16 TLK2 MT1M ACTL10 NOX4 CHRNA1 OLFML1 SLC66A3 FRA10AC1 TNKS2 CDHR1 LRRC20 DRC9 FKBP10 MEGF11 SCPEP1 LRRC75B ITGA4 UROD KPNA6 SLAIN1 WLS IGFBP7 GGH ZNF438 SLC25A24 CALR CAPZA2 THRAP3 CHPF2 IFT56 ICAM3 DUSP6 KIF1B JADE3 DHRS2 CUL7 COL6A1 GTF2B ZMYM1 ASB14 SMOC1 RGN DDIT4L TPM4 MMP9 GEMIN7 TSSK3 SLC7A7 NECAP2 OLFML3 BCAS4 RCOR2 KIF21B MRGBP MORN4 AEN SRSF11 THBS4 MYBPH MTTP MALSU1 TEAD2 DENND10 NT5C2 SUPV3L1 KDM3B IFNGR2 IQUB BCL7A ZMYND11 ANPEP HYCC1 LRR1 RIPOR3 CFAP45 ABRACL EIF3A RXRB NFATC1 GLA TMSB10 FPGT SRSF4 OLFML2A HS3ST3B1 NAP1L3 GALNT2 SOCS3 FAM76A GJB2 DMAC2 WASF2 SSR3 DR1 ABCC3 RBM47 ALOX5 EVI5L MACROH2A2 LOX LRCH2 ENTPD2 KIF3A ISG20 DRC2 DYRK3 EIF3L TRNAU1AP LRRC37B ASB13 CSKMT PHTF1 COXFA4L2 GJC1 MCUB GDPD2 CASP1 MAGOH FAM13C APOBEC3F VDR FBH1 SHCBP1 ARL3 WDR37 TNRC6C ALG1 USP54 DCN VAX2 ANKRD16 S100A6 TTC12 NMT2 MAK MGST2 RLF ZNF345 FAF1 ZNF362 KDELR3 MYO5C OSGIN2 ETV4 CREB3L4 NCF1 PLA2G6 ERF CD53 AQP1 CLDN23 WEE1 STC1 ZHX2 KCNE3 LXN VTI1A SCP2 ANXA4 ETV5 CRTAC1 PHACTR4 CDCP1 ZNF25 RPF1 ZNF613 PLA2R1 COL3A1 TENT5B OSMR CDKN3 RHBDL3 DOK3 KTI12 CDC6 ZC3H6 AQP5 FOXJ3 ZNF518B DOP1A KIFBP PDLIM4 PHF13 EVC2 CBR1 PALLD FXR2 LDHB DGCR6 KIN LRGUK FAM117B SELENON EEF1AKMT3 LRRC46 PTPN12 ZNF776 IDI1 ZMPSTE24 NOG SPAG17 ACADM PARPBP CLASP2 FAM3C HPS4 FBXO39 TWF2 ZNF90 BCCIP BATF3 MYDGF HOPX SLC2A4RG LAMA2 DPY19L1 SOX8 GPSM1 NUP37 ADAM19 GFRA1 SERPINB8 MGARP PSMA5 MDK TCTN2 SLC7A6OS RNPEP IKZF5 FNDC3B CSDE1 FBP1 PCOLCE FSIP1 ZZZ3 SMAD7 FCHSD2 CDH6 FAM110B SERTAD1 DHDDS LRRC8E NMNAT1 CYB561D1 KRT75 CLDN1 SLC16A3 GUSB PHYHIPL SERTAD3 PLK3 FHAD1 IQCH FASN EOGT MBIP PROM1 ACTN4 FBXL13 GAL3ST4 IRAK4 IRX5 GAS2L2 TIMCC EFNA4 CHST9 TMEM51 FSTL1 TNFAIP8 KCNE4 CHRNA9 RASSF10 EID3 TDO2 PDGFRL ATP6V1C2 ARFGAP2 CDCA7L ZNF436 WIPI1 ZNF383 CABP4 PPM1M CHGB TUT1 MTFR1L ARHGEF10L GALNT13 FOXJ1 ERI1 ELOA VCAM1 KHDC1 ZNRF2 TMEM170B TJP2 SHQ1 TPRG1 ZNF34 CD276 CGAS RASSF2 EBNA1BP2 PLSCR1 PEX5 GPR39 ESYT1 F11R SEC22B FSBP ATP5PB FZD2 NALF1 NEMP2 HOXC10 TYSND1 PHF11 TMED5 UNC93B1 CMPK1 SNAI2 ABHD15 SGMS1 LAT2 U2AF1L4 UBQLN4 LDAF1 RINL ARID4A ST8SIA4 EXOSC10 TMEM71 KYAT1 KCNE5 ZDHHC12 CD248 DUSP23 PPIE CHAF1B MAN1C1 LAP3 HRH1 DDX6 RANBP17 COL5A2 CTHRC1 ECM2 PRPF6 PDCD5 TAB1 CDCA8 SLC66A1 EMP1 EIF4ENIF1 NIPSNAP2 POLR2L TFAP4 MFN2 LUM CAV2 CTIF CAVIN3 PIGB PLOD2 MLLT6 CCT6A PLIN2 CD302 ARL9 FAM78B RABGAP1 SMO STIL LRATD2 CFAP251 FAM181A GLI1 PSMC4 CPSF4 SEC24D SMIM3 PLAT MAP3K20 SLC16A4 CEPT1 MRPS12 PDZD4 ANGPT1 SPATA18 STRA6 MSR1 CASC3 HOXB4 LTBR GYS1 PDK1 FRY FABP5 CALU TMEM154 ANXA1 SHC3 RAB18 POLR2F SYNC NFE2L3 EIF4EBP2 MSMP NUTM2D LSM10 TMEM121B LSM5 GPR158 MTHFS POU6F1 CYP27B1 TGFB2 RBSN AMZ1 SLC35D1 SSTR2 PRR3 BET1 KLHDC8A FAS FBLN1 UPP1 ANTXR2 CYTL1 ATRX GDF15 DOCK7 SAMD9L ZNF534 PRMT6 TBC1D10A ZNF217 ST7L CDK2 MRPS17 NIBAN1 SNIP1 PXDNL TWSG1 CTSB ZNF45 TICAM2 RIPK2 PSRC1 PIPOX DPYSL4 WDFY3 SGMS2 NFYA MTARC2 MYCBPAP PLBD1 GGACT FAM222A STEAP1 SCG3 APOBEC3C TMEM69 CYP2S1 ITGB3BP ADGRB3 GRIK1 PRPF18 SLC39A1 DIRAS3 MMD2 LDHA ATAD1 MYOD1 EIF2B3 DIP2C NEK8 MRPL36 CRY2 RIN1 CHI3L2 RHOJ HSD3B7 YTHDF2 PCDH15 NEK6 PDIA6 SKAP2 ZC4H2 ZSCAN22 TNFAIP6 YPEL4 ABCC8 PSMC2 TMEM60 ID3 ACTR1A ZDHHC18 DYNLT5 RNFT1 PTGR1 ZFP41 SUMF2 NOS2 IFITM3 COL4A2 FCGR2B TRAF5 RRAGB S100PBP PNMA1 CACNG2 TREM1 ORC1 STOX1 LRIG1 TNC TMED9 EBF4 MYD88 TXLNB GDAP2 ARMC9 DNAJC22 GPR65 AEBP1 TRAPPC2B NADK HMGCR KMT5B UTP11 PDPN FCGRT GTPBP4 DIPK1A ELF4 EPN2 JMY PRDX4 IL7 TIMP1 CALCRL DDOST SEL1L3 SGF29 BCL7B BOLA3 GDAP1L1 CA3 HORMAD2 EPC1 ARHGAP18 MMS19 POMGNT1 PLEKHA4 OSTC PODXL2 SLC4A2 SPPL2A EVA1C OCIAD2 DNAJB12 RPE65 RASL10A C1R COL1A2 BIRC3 KANSL1L KCNK3 YTHDC1 SMAGP DENND2D MMP2 C1QTNF2 NLGN2 SEZ6L GBP1 SMC4 USP1 SH3BGRL3 NF1 CNMD CPT2 SVBP NAGA PARP12 SP5 LRRIQ1 SLC2A9 EVC WAPL CRYZ TAX1BP3 AOX1 P4HB HSPB1 TGFBI ERRFI1 CPQ C1RL SDC1 HNRNPUL2 PHF21B LAMB2 LGALS1 RBM17 CAPG TCIRG1 RFC2 PRELID2 SLPI GNG5 CCN4 LRP4 CLEC18C ADGRE5 HIP1R SYF2 EMILIN3 RPL39L TMEM107 CIMAP3 ASCC1 PI4K2B HECTD3 KLRC3 HP1BP3 NALCN MICALL2 PTPN9 TAF13 PCNA ANG IL17RC CLEC18B LETMD1 COL8A1 RAP1A ZNF197 S100A10 LGALS8 NKX2-5 SLC12A6 ARPC5 ITPKC PIGT DERL3 ARSD UPF2 BCAS2 SNAPC2 SCMH1 SNX7 FBXO42 SP100 TCF7 PPCS TUB LRRC61 TMEM165 GALM CHST2 NUDT19 ALOX5AP SACK1D RPL22 KIAA0040 DNAJC12 GCLM GINS4 VDAC2 AGBL2 CMTM6 GRPEL2 GRIA4 WNT16 SHMT1 CAPZA1 RSBN1 RTCA TMEM185B CNGA3 RFTN2 GALNT4 IL10RB GSDMD ACACA OTX1 STBD1 WARS2 TP53I13 FBXO4 ALDH3A1 TCTN1 PDCD4 SHD TCF12 RUFY2 HDAC1 RIPK1 DNAAF3 TLCD5 SMC3 ZNF22 PARD3 SLC4A5 NMI SYCE2 SPATA17 MRM2 IFT25 TMEM53 ZMIZ1 CLEC2B CCNYL1 EXTL2 CFAP144 GRIK4 MORN3 AURKA NTAN1 DLG5 CD58 FZD6 PDLIM7 FUCA1 GPR173 HNRNPH2 CD63 RNF39 CLIC1 PHC2 ARHGAP15 CARMIL3 PTCD3 C20orf204 PKD2 ADM ABHD6 RCAN1 CFB COLGALT1 HOXB2 MATCAP2 RDH10 TTC38 DRC12 TMEM209 ASAP3 TRIM67 ANKRD55 RPS25 LYPLA1 LGALS3 HPD TNFRSF8 EIF3I PSMD8 KMO TGIF1 F2RL1 LOXL2 CAPZB BBS4 MACC1 XAF1 RCC2 SLC25A21 DROSHA TRIT1 MIER1 TRIP13 TMCO4 NFIA ENPP1 NBR1 TBC1D1 MEIS1 HEBP2 ADAMTS20 ECE1 PLEKHG1 ARF4 TSC1 SLFN12 CENPN SLC35G2 RGMB SIX5 CTSZ ITGA5 RGR COL6A3 FBLN5 PUSL1 F2RL2 CRISPLD1 HMGCL EMILIN2 FRZB FABP7 ITPRID2 PATZ1 CCNB1 IDI2 NAV1 COL6A2 ARPC1B CEP112 SPP1 PPP1R1C SAA1 S1PR3 NET1 FCGR2A MAP1LC3C CCDC125 CASP9 CNNM2 G0S2 SPIRE1 ZNF432 UBE2F DSCAML1 AGTRAP MRC2 TAPT1 SAPCD2 TNK2 NSUN6 LTF IL13RA1 MBOAT1 PTTG1 ZNF600 TERT ABITRAM MEOX2 GLRX SIKE1 KLHL28 EFS BMP2 KIF18A SOD3 BACE2 RAB36 LRRC36 TASOR2 HSPB7 SHOX2 PTX3 PPP2R5A HDHD3 ALPK3 MXRA8 PSENEN DCTD NR2E1 LAMC1 CTTNBP2NL TARS3 ZNF181 SETD9 PRPS2 COX15 ESPNL KIAA1614 WAC CSDC2 KIF2C SCN3A MSS51 FBXW4 ALDH1L2 TMEM220 UNC79 ALDH2 ARL4C KCNN4 ARSL ETV7 FUCA2 IGF2BP3 PTPN2 SLC35A2 TIFA EPHA2 TRIM8 ITGB3 KCNJ11 AP1S3 TMEM50A ZNF584 ZCCHC9 VPS52 HOXA1 MPV17 ZNF599 DPH2 ATAT1 PYGL MEST MTCL3 HLA-DMB CCDC146 AMIGO2 HOXA7 ADGRL2 P3H1 ERCC5 PTGIR PTPN7 ZNF230 MRTO4 SNRPD2 CCDC152 NUAK2 LAMTOR5 TMEM176B PHLDA2 IMPA2 MADCAM1 SLC14A2 BRD7 RHOD RGS16 MYOZ1 LRRC15 MYL12A KIAA1755 FBXW9 UNG PTPN22 IRF3 DNAAF5 PDLIM3 F3 RPS6KA1 HDAC3 GCK PHETA2 TMCC1 ECHDC2 SSTR5 FAM111A KIF9 ELMOD2 TAF3 CREB3L1 PDGFD POSTN LIF RTP5 ADPRH ATF5 SF3B2 ZNF691 ALCAM ECD FXYD6 UPK2 CTC1 TAF1D PGM2 SERBP1 PAWR H2BC11 PPA1 CCDC18 HNF4G BMAL1 OR4N2 HOXA4 HS2ST1 NUCB1 PRICKLE3 COL4A1 SERPINE1 LSP1 ATP5MF NRDC MARVELD1 UBIAD1 MMP11 RNF146 LRRC41 CALHM6 GPN2 SPRY4 OPHN1 ULBP3 KATNAL2 PPP1R36 CXCL11 ELL3 MGME1 CCNB3 IGFBP2 P3H2 ANKK1 RBMS1 GLUD2 HFE RHOC LOXL1 P4HA2 CAVIN1 VAMP5 TMEM100 DNALI1 ICMT CHST6 PTN EVA1B ABCD3 IFI44 POLR1C VAV3 CNPY1 CASP6 TLCD3B ABI1 FLRT1 CASP3 MX1 MRPL37 SLC35F5 TENT5A WASHC2C PELO SERPINB1 PTGFRN SWAP70 DLL1 ZNF644 SEC61G TMEM39B ADPRS CTSC CPA4 AP2S1 HSF2BP TRAPPC3 FN1 CD101 NTNG1 GBE1 TMEM248 TMEM109 TUT4 INPP5B MSN EEPD1 KIAA2013 E2F7 ZNF552 ACTN1 MBD2 TRMT5 DNTTIP2 ZNF468 ABCA13 GLB1 FKBP11 TSLIG1 PTCHD4 AGTR1 KDM4A PLP2 PLA2G2A KCTD14 TTC3 BCR RASEF S100A4 TAGLN2 TM9SF3 SLC67A1 FZD5 CXCL10 ITGA7 TUBB6 MAP3K7CL ST13 HEXB ZNF711 SLIT1 LRRC8A DNAJC8 OTOS TCAF2 NUP62CL PGM1 SLC47A1 G6PC2 CAMSAP2 IGF2BP2 FAM171A1 TMEM106C BCAT1 APOBEC3D BGN MAGEH1 SF3A3 NPHP1 FGFBP3 SRPX2 ATG9B CD164 DPYD ZMYND10 LGR6 LEF1 MIA PLA2G5 TMEM234 TDRKH EPHB4 EPHX3 HS3ST1 SEC24C PSMB2 HCN3 CCNA2 CNN3 CHI3L1 FAM149B1 SPRY2 PAFAH2 VKORC1 SHC1 ABTB2 DSN1 LDLRAD2 ATP6V0B TCTA CD151 FHDC1 ERBB2 KLHL4 TEX19 UBXN1 PRKD2 TES YIPF1 WDR41 PROSER3 GNAI3 HK3 THRA TAF12 AP2B1 BDKRB2 ERCC1 ULBP1 PSMA2 ZNF248 KDELR1 RSPH4A GADD45A PDCD1LG2 WDR77 DDX42 SELL EMP2 GALNT12 CA2 TMEM237 PPIC DNAI4 JARID2 MXI1 SRRM3 BANK1 SOX6 COL5A1 LRIT2 NCR3LG1 SP140L LRRC42 THUMPD1 BEND7 EMP3 TMED4 MOCOS DMRTA2 MUL1 SERPING1 POGLUT3 INSM2 PNPLA4 H2BC9 SERPINA3 ZRANB1 LRRTM4 PPIH STK17A CTF1 RDM1 CFAP73 CDC20 VEGFA SSBP2 GAS2L3 HGD MYH7 URI1 MEDAG CMC1 NCAM1 FAM114A1 DHTKD1 DUSP26 ALDH5A1 FERMT1 NOLC1 ANKRD45 P2RX6 ZMYND12 TMEM214 PCBP3 IL13RA2 TMT1B ATG13 GRIK2 GTPBP1 TM2D1 REXO2 KIZ APOL4 VASP SPIN3 TMEM147 FRMPD1 SH2D4A UBQLN2 LEFTY2 TMEM97 DNAH9 HSPB6 ADPGK RUBCNL TMEM230 VOPP1 CYB5R1 HNRNPA1L2 LDB1 RIT1 EDA2R DCDC2 ZNF416 RPL7 CLEC18A OLFML2B AKIRIN1 NNMT SOCS2 SLC10A3 MIIP POP4 CAP1 CTSK CEACAM1 ANGPTL2 FAP PLAUR TMEM59 CTTNBP2 NSUN7 CDC42 NCMAP DENND2A PPIF C1GALT1C1 MAB21L2 GLI3 GALE ZNF804A SPAG4 HOXA5 SCNN1G SLC39A8 ADA2 DAP NPC2 CELSR1 CCDC30 MMP14 FGGY RPL3 GPBP1L1 BZW1 TNFRSF12A TXLNA IL1RAP CNIH4 AKAP6 CRIP1 ACAT2 CEP68 RSF1 SCAPER ZBTB47 NFKBIZ SMS SUPT3H FBLN7 RNF112 USP20 CFAP210 HOXB3 CENPL SQOR NRAS NUMA1 RPS27A SSC4D TMEM158 ZNF638 MCMDC2 KDELR2 SEPTIN8 ACVR2B GPR3 ITGA3 ZSCAN5A STK40 UBE2J2 EFEMP2 NPNT TMEM67 NSUN4 ARAP3 FAM120AOS SYDE1 B3GNT5 EIF2A SATB1 PGD TSPAN4 PABPC4L RAP2A IGFBP5 FCER1G CYTH1 RPAP2 HUS1 TIGAR POLL ZEB1 RPA3 H2BC12 TGFB1 AGO3 LCAT RPL4 LZIC ANXA5 PTGS1 FHOD1 HOXB7 SH2D2A BEST4 SOCS1 FCHSD1 SEMA3F ADO VASN APCDD1L CEP89 PABPC4 FZD1 CDR2 ADAM33 STAC RARRES1 SZT2 RER1 TWIST1 GNG12 CASP4 RRAGC MIPEP SIRT1 CLCF1 MTF2 GNL2 RETREG2 ZNF684 FKBP1A NAMPT PRR29 ABLIM1 THBS1 TAS1R1 TAFA3 ABL2 BID S100A13 PDGFA STEAP3 ADAM12 LATS2 RNF19B REM1 FLNC EDARADD VIM TATDN1 CNPY4 RICTOR PARS2 GSX2 SHROOM3 ZNF816 ASPN ASB1 SAA2 CSMD3 B9D2 GJD3 FRRS1 TRPM8 CD300LG BTG3 HTRA3 MYH6 CDC123 MYCBP RPL17 USP11 TNFRSF11B ANKRD53 SZRD1 RAP2B CSTF2T B3GNT7 DCLRE1B GLMP KAT6B TTLL12 LRP1B DRAM2 AK4 THNSL1 DEPDC1 DRAM1 DST IQGAP1 COL8A2 ERI3 PLOD3 PDCD11 PARVB MAB21L1
Column: noab212_suppl_supplementary_table_s1.xlsx-DEG_CodelrankedTable_IDHmutCode-Hugo_Symbol
Caption: oligodendroglioma. We found that TGFB1 and TGFB2 were among the significantly differentially expressed genes (**Supplementary Table 1**)  Click here for additional data file

Paper: PMC8972291 (part 1 of 2)
